Paper: PMC8961928
Gene lists read by software from the paper's tables and supplementary files (Rummagene). Names were converted to human gene symbols, whatever the organism studied; row order is not kept.

Column: 12951_2022_1381_MOESM2_ESM.docx-0-Antibodies
Caption: blocked for 1 h and then incubated with primary antibodies (listed in Additional file **2**)  Additional file 2: Table S1. Antibodies. Table S2. Primers for qRT-PCR
Genes (6): TSG101 CD63 ACTB IGFBP3 SNRNP70 NPM3
